Paper: PMC10004604
Source: Rummagene, which extracts columns of genes from supplementary tables. Genes are given as human symbols even where the study used another organism, and not in the table's order.

Column: pone.0282914.s007.xlsx-Sheet1-Protein
Caption: On unadjusted analysis, 52 proteins showed differences between S82D and WT tissues (**S1 Table**)  RPPA using 419 antibodies on right gastrocnemius muscle tissue from 4EBP1S82D (n = 8) and WT (n = 7) mice show 52 proteins with unadjusted p-value < 0.05 for difference in expression.No false discovery rate (FDR)-adjusted p-values were significant.(XLSX)  Click here for additional data file
Genes (48): EPHA2, XRCC1, TUFM, BCL2L11, BIRC3, MS4A1, UVRAG, YTHDF2, DAPK2, YWHAZ, TRIM24, FABP5, SOX2, SMAD1, MAPK9, PHLPP1, MCL1, RPS6KA1, CRABP1, CREB1, FN1, VAV1, H3-4, ARID1A, ERCC5, ACVRL1, TUBA4A, DDR1, AURKA, TYRO3, HES1, PAX8, PTK2, PTPN11, DYRK1B, PDPK1, LYN, CCNE1, CA9, EGFR, H3C1, RAB25, GSK3B, NR2F2, GYS1, RAF1, RPTOR, SOX17
